Paper: PMC5796016
Source: Rummagene, which extracts columns of genes from supplementary tables. Genes are given as human symbols even where the study used another organism, and not in the table's order.

Column: ijms-19-00066.nxml--SAT-O_vs_SAT-N
Caption: for each abovementioned pair of tissues. Notably, targets with a known function in obesity (**Table 3**)  Common obesity-related targets with the highest (>10) number of binding sites for miRNAs differentially expressed in subcutaneous (SAT) and visceral (VAT) adipose tissues of normal weight (N) and obese before (O) and after surgery (PO) individualsADRB2VEGFABCL2SCARB1CDC42PAX8SP1SLC16A1BICD1CSNK1DMCL1IL1RAPCLTCCELF2ENAHHSPA13PCDH7HDGFDYNC1I1PPP1R12B
Genes (21): PPARA SLC26A2 FMR1 CRYL1 MBD4 IGF1R VIPR2 BMPR2 CCDC13 CDS1 PHF20 CASP9 DBT NSD3 PPARGC1B RNASEL CELF1 RAD51B CAMTA1 FOXP1 DAPK2

Column: ijms-19-00066.nxml--SAT-O_vs_SAT-PO
Genes (22): HSPA1B NRG1 CCND1 PRKAR1A PTEN CCND2 BRWD1 NOTCH2 SPRED1 HMGA1 E2F3 SMAD4 XIAP MBD1 KIF6 CDKN1A SLC2A3 TPGS2 HMGA2 HMBOX1 CADM1 MAPK9

Column: ijms-19-00066.nxml--SAT-N_vs_SAT-PO
Genes (16): BCL2 PCDH15 ZNF496 DNAJC10 EXOC7 FLT1 VEGFA ADRA1A TMPO PARD3 MDM2 CCR2 ARL17A CREB1 BICD1 QKI

Column: ijms-19-00066.nxml--VAT-O_vs_SAT-O
Genes (20): CSNK1D VEGFA DYNC1I1 BICD1 ENAH PCDH7 ADRB2 CDC42 IL1RAP BCL2 PAX8 HSPA13 HDGF SP1 CLTC SCARB1 SLC16A1 PPP1R12B CELF2 MCL1
